Paper: PMC9943876
Gene lists read by software from the paper's tables and supplementary files (Rummagene). Names were converted to human gene symbols, whatever the organism studied; row order is not kept.

Column: mmc1.docx-0-Target
Caption: Supplemental Figures S1–S10, Tables S1–S6 and Text
Genes (38): AICDA, BCL2, BCL6, BTLA, CCR9, CD19, CD24, CD27, CD274, CD36, CD5, CD53, CD70, CD80, CD86, CR2, CXCR3, CXCR4, CXCR5, FAS, FCER2, GAPDH, IL10, IRF4, IRF8, KLF6, PAX5, PDCD1LG2, PRDM1, PTPRC, RUNX2, SDC1, TBX21, TLR10, TLR9, TNFRSF13B, TNFRSF13C, XBP1

Column: mmc1.docx-1-Target
Caption: Supplemental Figures S1–S10, Tables S1–S6 and Text
Genes (32): BTLA, CCR10, CCR7, CCR9, CD19, CD22, CD24, CD27, CD274, CD36, CD40, CD44, CD5, CD53, CD70, CD80, CD83, CD86, CR2, CXCR3, CXCR5, FCER2, IL6R, LAG3, NCAM1, PDCD1LG2, PECAM1, PTPRC, SLAMF7, TNFRSF13B, TNFRSF13C, TNFRSF17

Column: mmc1.docx-3-Coupled_antibody
Caption: Supplemental Figures S1–S10, Tables S1–S6 and Text
Genes (29): BTLA, CCR10, CCR7, CCR9, CD19, CD200, CD22, CD27, CD274, CD36, CD40, CD44, CD5, CD70, CD83, CD86, CR2, CXCR3, CXCR5, IL6R, LAG3, NCAM1, PDCD1LG2, PECAM1, PTPRC, SDC1, SLAMF7, TNFRSF13B, TNFRSF17
